Paper: PMC4726665
Gene lists read by software from the paper's tables and supplementary files (Rummagene). Names were converted to human gene symbols, whatever the organism studied; row order is not kept.

Column: pone.0147475.s005.xlsx-S3_Table-Unnamed_1
Caption: gene. Genes in the consensus module with nominal p-value ≤ 0.05 are shown in **S3 Table**  Significant genes in the consensus module associated with BMD in GEFOS2 and Meta7.(XLSX)  Click here for additional data file
Genes (50): AGL AKT1 ALOX5 ARHGAP15 ATM CCT2 COPS4 COPS6 CREBBP DST DVL1 EGFR EPOR ESR1 FBXO11 GNAI3 GNAS GNB2 GRB2 JUNB KLF13 KLK3 LHB LIPE MAP3K3 MAPK3 MARK2 NCBP2 PDPK1 PFDN2 PLSCR1 PNN PTMA PTPN6 PYGM RAC1 RFC4 RFC5 RHEB S100A4 SF3B4 SFN STAT1 STAU1 STK11 SYK TP53 TRIM28 TTF2 WNK1
